Paper: PMC4691291
Gene lists read by software from the paper's tables and supplementary files (Rummagene). Names were converted to human gene symbols, whatever the organism studied; row order is not kept.

Column: 12885_2015_1994_MOESM5_ESM.xlsx-Blad1-Unnamed_1
Genes (8): CXCL1, EDN1, FOS, JUN, NFE2L2, RELA, RPS18, VEGFA

Column: 12885_2015_1994_MOESM3_ESM.xlsx-Blad1-Unnamed_1
Genes (26): BCL2, BCL2L1, BCL2L11, BCL3, CCNA2, CCND1, CCNE1, CDKN1A, CDKN2A, EGFR, FAS, FASLG, FGF7, FOS, HBEGF, HSP90AA1, IFNG, IL2, IL6, JUNB, MMP2, PDGFRA, RB1, TNF, TNFSF10, TP53

Column: 12885_2015_1994_MOESM3_ESM.xlsx-Blad1-Unnamed_3
Genes (21): ASNS, ATF3, ATF6, BBC3, CALR, DDIT3, DNAJB11, DNAJB9, DNAJC3, EDEM1, ERP27, HSP90B1, HSPA5, NARS1, PDIA6, PPP1R15A, SULT1E1, TRIB3, UBE2E1, WARS1, XBP1

Column: 12885_2015_1994_MOESM3_ESM.xlsx-Blad1-Unnamed_5
Genes (15): ABCC2, ABCC3, ABCC4, ABCC6, ABCG2, CES1, EPHX1, GCLC, GCLM, GSTP1, HMOX1, NFE2L2, NQO1, NQO2, SRXN1

Column: 12885_2015_1994_MOESM3_ESM.xlsx-Blad1-Unnamed_7
Genes (25): BCL2A1, BCL2L1, BIRC2, BIRC3, BIRC5, CCND1, CD40LG, CFLAR, CSF2, CXCL2, CXCL8, ICAM1, IL1A, IL1B, IL2, IL6, MMP1, MMP2, MMP3, MMP9, PTGS2, SELE, TNF, VCAM1, VEGFA

Column: 12885_2015_1994_MOESM3_ESM.xlsx-Blad1-Unnamed_9
Genes (33): ANGPT1, ANGPT2, BAK1, BAX, BCL2A1, BCL2L1, BID, BIRC5, BNIP3, BNIP3L, EDN1, EPO, HK1, IGFBP1, IGFBP2, IGFBP3, LDHA, MCL1, NOS2, PDHA1, PFKL, PGK1, PKM, PMAIP1, PTGS2, SERPINE1, SLC16A1, SLC2A1, SLC2A3, TGFA, TGFB3, TP53, VEGFA
